Gene lists read by software from the paper's tables and supplementary files (Rummagene). Names were converted to human gene symbols, whatever the organism studied; row order is not kept.

Genes (6): BARD1, ATM, ERCC5, LIG4, ERCC2, GADD45A
Column: 6605134a.nxml--Unnamed_0; 6605134a.nxml--Unnamed_1

Paper: PMC2720215
